Paper: PMC12574346
Source: Rummagene, which extracts columns of genes from supplementary tables. Genes are given as human symbols even where the study used another organism, and not in the table's order.

Column: bmjopen-15-10-s005.docx-0-CFIR_domain_and_construct
Genes (11): TWF1, MAB21L3, PLEKHM1, SUPT20H, DIO2, C4A, C2, C9, ARHGEF15, C7, C3
